Source: Rummagene, which extracts columns of genes from supplementary tables. Genes are given as human symbols even where the study used another organism, and not in the table's order.

Genes (45): AGAP5, ANKRD10, ARFGAP3, BCHE, BHMT, BTN2A2, BTN3A1, C1QTNF7, CCDC32, COP1, COQ8A, CYB561, CYP7B1, DELE1, DNAJC24, DPYSL5, EFCAB13, EPB41L2, ESRRG, FURIN, GLT8D1, GLTP, GNL3, INPP5B, LATS1, LIN28B, LRFN5, MDFIC, PBRM1, PDXK, POFUT4, PSORS1C1, RBM6, RGPD8, SLC68A1, SNORC, SPON2, UNC79, VARS2, VRK2, WDR6, WWP2, YLPM1, ZDHHC21, ZNF502
Column: 41398_2026_4474_MOESM2_ESM.xlsx-Table_S1-Table_S1_Cell_type-specific_SMR_results_of_genes_eQTL_on_depression

Genes (212): ABHD14A-ACY1, ADGRA3, ADGRB3, ANKRD7, AP4M1, APOLD1, APTX, ARFGAP3, ARHGAP27, ARL14EP, ARL17A, ARL17B, B4GALT6, BHMT, BMP8A, BRD3, BRWD1, C12orf75, C19orf44, C1GALT1, C1QTNF7, CABCOCO1, CCDC127, CCDC32, CCDC88B, CCZ1B, CENPA, CLIC5, CLNS1A, CLOCK, CNNM2, CNPPD1, COG6, COP1, COQ8A, CRADD, CRTAC1, CYB561, CYB5R3, CYP2D6, DCXR, DDHD2, DDX31, DGKQ, DIMT1, DIS3L2, DMGDH, DMXL2, DNAI4, DNER, DNM1, DPP7, DPYSL5, DRD2, DYNC1I2, EFCAB13, EIF4E3, ENPP5, EPB41L2, FAM178B, FIGN, FLOT1, FTCD, GALNTL6, GLIPR1L2, GLP2R, GLS, GLT8D1, GLTP, GOPC, GREB1, GSN, GTF2IRD2, HLA-C, HOMER1, IFT88, IGLON5, IQCB1, IVD, KANSL1, KIF15, KIF24, KLHL14, KMT5A, KNOP1, KNSTRN, LAPTM4B, LATS1, LCN12, LHFPL6, LIN28B, LINC02210-CRHR1, LRFN5, LRRC37A, LRRC37A2, MAN1A2, MAP3K20, MAPK6, MDFIC, MDGA1, MGMT, MICA, MIX23, MRPL48, MTFR1, MTRFR, NAA40, NCALD, NDUFAF1, NHLRC3, NME7, NMUR2, NRG4, NUDT2, NUP43, OTUD7A, P2RX4, PAWR, PAX8, PBRM1, PCDHB7, PDE1A, PDIA6, PHLPP1, PIGP, PIP4P2, PLCB3, PLEKHA8, PLEKHM1, PLOD3, POFUT4, POLI, PPIE, PPP1R16A, PPP2R3C, PRMT6, PSMG1, PSORS1C1, PTGER3, PTPN1, QTGAL, RAB6A, RABGEF1, RBM6, RHPN2, RPRM, RPS6KA4, RSRC1, RYK, SCRN3, SDK1, SEC14L5, SECISBP2L, SERGEF, SF3A3, SHISA9, SHMT1, SIPA1L1, SLC19A2, SLC25A12, SLC36A4, SLC68A1, SLC6A16, SLC9A8, SMIM8, SNORC, SNX11, SORBS3, SPATA20, SPATC1L, SPPL3, SPSB2, SQOR, ST6GAL2, STMP1, STPG2, STYXL1, SUSD4, TBC1D16, TBC1D17, TEAD2, TEX14, TGFBR3, TKT, TMEM125, TMPRSS5, TNKS, TRIM66, TRMT9B, TTC12, TTLL3, USP37, VPS4A, VSTM2B, WDR6, WNT2B, YBEY, YIPF7, ZBTB1, ZBTB25, ZFP82, ZFTRAF1, ZFYVE19, ZKSCAN1, ZKSCAN8, ZNF490, ZNF566, ZNF638, ZNF71, ZNF827, ZSCAN12, ZSCAN31
Column: 41398_2026_4474_MOESM2_ESM.xlsx-Table_S2-Table_S2_Cell_type-specific_TSMR_results_of_genes_eQTL_on_depression

Genes (37): ADAMTS8, ANKRD7, AVEN, CAV1, CAV2, CCZ1B, CFAP61, CLEC2A, COL6A2, CPAP, ECI2, H6PD, IQGAP2, LDLRAD3, LGMN, MEAK7, MGST1, MICAL3, NAPRT, OR2L2, PDGFRL, PLEKHA1, PLPP6, RNF217, RRH, SERPINB1, SGMS1, SPSB2, SUPV3L1, TESC, THNSL2, TSPAN11, TSPAN15, TSPAN2, WWOX, XYLT2, ZNF208
Column: 41398_2026_4474_MOESM2_ESM.xlsx-Table_S3-Table_S3_Hetergeneity_test_of_cell_type-specific_TSMR_results_of_genes_eQTL_on_depression; 41398_2026_4474_MOESM2_ESM.xlsx-Table_S4-Table_S4_Pleiotropy_test_of_cell_type-specific_TSMR_results_of_genes_eQTL_on_depression

Genes (12): ARFGAP3, CCDC32, COP1, COQ8A, EPB41L2, GLT8D1, GLTP, LATS1, MDFIC, PBRM1, POFUT4, RBM6
Column: 41398_2026_4474_MOESM2_ESM.xlsx-Table_S7-Unnamed_6

Paper: PMC13796854
